Paper: PMC10215986
Gene lists read by software from the paper's tables and supplementary files (Rummagene). Names were converted to human gene symbols, whatever the organism studied; row order is not kept.

Column: fendo-14-1048856.nxml--DEGs_Ferroptosis
Caption: key elements in the PPI network. The results are shown in Figure 4 ; **Table 5**  miRWalk prediction of MiRNA interactionRB1ACSL4GABARAPL1DCAF7SESN2
Genes (33): ACSL3, ACSL4, ANO6, ATF4, BRD2, CD44, CYBB, DCAF7, DPP4, EIF2AK4, ELAVL1, FH, GABARAPL1, GRIA3, HAMP, HERPUD1, HIC1, HSPB1, IDH1, LAMP2, LONP1, MAP1LC3A, MAPK3, MT3, NNMT, PLIN2, RB1, RELA, SCP2, SESN2, SLC7A5, TFAP2C, YY1AP1

Column: fendo-14-1048856.nxml--genesymbol
Caption: key elements in the PPI network. The results are shown in Figure 4 ; **Table 5**  miRWalk prediction of MiRNA interactionRB1ACSL4GABARAPL1DCAF7SESN2
Genes (5): ACSL4, DCAF7, GABARAPL1, RB1, SESN2
